Paper: PMC8477535 (part 4 of 25)
Gene lists read by software from the paper's tables and supplementary files (Rummagene). Names were converted to human gene symbols, whatever the organism studied; row order is not kept.

Column: 12943_2021_1419_MOESM5_ESM.xls-C3_TC4-Unnamed_0
Caption: However, DEGs between plaque/tumor vs. patch lesions were generally low in non-malignant cells (Fig. **4**)  Additional file 5: Table S4
Genes (356): ABRACL, ACTN4, ADA, AHNAK, AICDA, AKR1C3, ALOX5AP, ANP32B, ANXA1, ANXA11, ANXA2, ANXA5, APRT, ARF5, ARHGAP25, ARHGDIA, ARID5B, ARL6IP6, ARMC2, ASF1B, ASS1, ATF5, ATP5MC1, ATP5MJ, B2M, BAIAP3, BNIP3L, BST2, BTG1, C12orf75, CALM1, CALR, CAP1, CAPG, CARHSP1, CBLB, CBX5, CCDC167, CCDC85B, CCL5, CCND1, CCND2, CCNI2, CCR7, CD247, CD27, CD28, CD52, CD63, CD70, CD74, CD79A, CD8A, CD9, CD96, CD99, CDC6, CDCA4, CDCA7, CDK2, CDK2AP2, CDK6, CENPF, CENPU, CENPW, CHN1, CISH, CKLF, CKS1B, CLSPN, CNN2, COCH, COMMD6, COX5A, CPNE2, CRIP1, CST3, CTSL, CTSW, CXCL10, CXCL13, CXCR3, CYB5R3, CYBA, CYC1, DEK, DGKA, DHFR, DNAJC9, DNMT1, DOK2, DSTN, DUT, EBP, EEF1A1, EIF2AK1, EIF4A3, EMB, EPHX2, ERH, ETV1, FABP5, FCMR, FDPS, FEN1, FKBP3, FLNA, FOS, FOXP1, FPGS, FSCN1, FTH1, FTL, FUT8, FYB1, GABARAPL2, GADD45GIP1, GGCT, GIMAP5, GIMAP7, GINS2, GLCCI1, GMNN, GNG13, GNG4, GOLGA7, GPR183, GPX4, GRK2, GTF3A, GZMM, H2AC25, H2AZ1, H2AZ2, HACD1, HBP1, HELLS, HIF1A, HILPDA, HLA-A, HLA-B, HLA-C, HLA-E, HLA-F, HMGB1, HMGB2, HMGB3, HMGN1, HMGN2, HSP90AA1, HSP90B1, HSPA5, HSPB1, HTATSF1, ICA1, IDH2, IFITM2, IFNAR1, IGFL2, IKZF2, IL16, IL32, ILK, INSIG1, ITGB1, ITGB2, ITK, ITM2A, ITM2B, ITM2C, ITPR1, JUNB, KIR2DL1, KIR2DL3, KIR3DL1, KLF6, KLRB1, KRT1, KRT10, KRT14, KRT5, KRT7, KRT81, KRT86, LAGE3, LAMA3, LBH, LGALS1, LGALS3, LIG1, LIMD2, LIMS2, LMNA, LMNB1, LSM4, LTB, LY6E, MACROH2A1, MAD2L1, MAD2L2, MAL, MAT2B, MBP, MCM2, MCM3, MCM4, MCM5, MCM6, MCM7, MEF2C, MIS18BP1, MKI67, MRPL52, MRPS34, MT-ND3, MT-ND4, MT1X, MTHFD1, MZT2A, MZT2B, NASP, NDFIP1, NEDD8, NELL2, NFKBIA, NINJ1, NIPSNAP2, NKG7, NRN1, NT5C, NUDT4, ORC6, P4HB, PABPC1, PARP1, PASK, PCLAF, PCMT1, PCNA, PDIA3, PELI1, PFN1, PIM2, PKIG, PKMYT1, PLEK, PLP2, PNN, PNRC1, PPM1G, PPP1R2, PRDX2, PRDX3, PRELID1, PRF1, PRG4, PRKCH, PRSS21, PSMA3, PSMA6, PSMB8, PSMB9, PSME1, PSME2, PTPRN2, PTTG1, RAB4A, RANBP1, RASA4, RBX1, RFC2, RGS16, RNF19A, RPA3, RPL13, RPL30, RPL36AL, RPL39, RPS25, RPS27L, RPS4Y1, RRM1, RTKN2, RTN3, RTRAF, S100A10, S100A11, S100A4, S100A6, S100A7, S100A8, S100A9, SAMSN1, SCCPDH, SDCBP, SDF2L1, SDHA, SEM1, SERPINB9, SESN3, SGK1, SIRPG, SIVA1, SLC2A3, SMC1A, SMC2, SMC3, SNRPB, SNRPD1, SNX20, SOD1, SON, SPINT2, SPNS1, SRSF3, SSRP1, STARD3NL, STMN1, SUSD4, SYNE2, TALDO1, TANK, TAP1, TCF7, TECR, TERF2IP, THY1, TMEM106C, TMEM160, TMEM243, TMSB10, TMX1, TNFRSF1B, TNFSF10, TNFSF8, TNIP3, TOB1, TOX, TPM4, TPR, TRAP1, TUBA1B, TXN, TXNIP, UBAC2, UHRF1, UNG, UQCRFS1, USP1, VIM, VRK1, YEATS4, YY1, ZG16B, ZNF365, ZWINT

Column: 12943_2021_1419_MOESM5_ESM.xls-C3_TC4-Gene
Caption: However, DEGs between plaque/tumor vs. patch lesions were generally low in non-malignant cells (Fig. **4**)  Additional file 5: Table S4
Genes (357): ABRACL, ACTN4, ADA, AHNAK, AICDA, AKR1C3, ALOX5AP, ANP32B, ANXA1, ANXA11, ANXA2, ANXA5, APRT, ARF5, ARHGAP25, ARHGDIA, ARID5B, ARL6IP6, ARMC2, ASF1B, ASS1, ATF5, ATP5MC1, ATP5MJ, B2M, BAIAP3, BNIP3L, BST2, BTG1, C12orf75, CALM1, CALR, CAP1, CAPG, CARHSP1, CBLB, CBX5, CCDC167, CCDC85B, CCL5, CCND1, CCND2, CCNI2, CCR7, CD247, CD27, CD28, CD52, CD63, CD70, CD74, CD79A, CD8A, CD9, CD96, CD99, CDC6, CDCA4, CDCA7, CDK2, CDK2AP2, CDK6, CENPF, CENPU, CENPW, CHN1, CISH, CKLF, CKS1B, CLSPN, CNN2, COCH, COMMD6, COX5A, CPNE2, CRIP1, CST3, CTSL, CTSW, CXCL10, CXCL13, CXCR3, CYB5R3, CYBA, CYC1, DEK, DGKA, DHFR, DNAJC9, DNMT1, DOK2, DSTN, DUT, EBP, EEF1A1, EIF2AK1, EIF4A3, EMB, EPHX2, ERH, ETV1, FABP5, FCMR, FDPS, FEN1, FKBP3, FLNA, FOS, FOXP1, FPGS, FSCN1, FTH1, FTL, FUT8, FYB1, GABARAPL2, GADD45GIP1, GGCT, GIMAP5, GIMAP7, GINS2, GLCCI1, GMNN, GNG13, GNG4, GOLGA7, GPR183, GPX4, GRK2, GTF3A, GZMM, H2AC25, H2AZ1, H2AZ2, HACD1, HBP1, HELLS, HIF1A, HILPDA, HLA-A, HLA-B, HLA-C, HLA-E, HLA-F, HMGB1, HMGB2, HMGB3, HMGN1, HMGN2, HSP90AA1, HSP90B1, HSPA5, HSPB1, HTATSF1, ICA1, IDH2, IFITM2, IFNAR1, IGFL2, IKZF2, IL16, IL32, ILK, INSIG1, ITGB1, ITGB2, ITK, ITM2A, ITM2B, ITM2C, ITPR1, JUNB, KIR2DL1, KIR2DL3, KIR3DL1, KLF6, KLRB1, KRT1, KRT10, KRT14, KRT5, KRT7, KRT81, KRT86, LAGE3, LAMA3, LBH, LGALS1, LGALS3, LIG1, LIMD2, LIMS2, LMNA, LMNB1, LSM4, LTB, LY6E, MACROH2A1, MAD2L1, MAD2L2, MAL, MAT2B, MBP, MCM2, MCM3, MCM4, MCM5, MCM6, MCM7, MEF2C, MIS18BP1, MKI67, MRPL52, MRPS34, MT-ND3, MT-ND4, MT1X, MTHFD1, MZT2A, MZT2B, NASP, NDFIP1, NEDD8, NELL2, NFKBIA, NINJ1, NIPSNAP2, NKG7, NRN1, NT5C, NUDT4, ORC6, P4HB, PABPC1, PARP1, PASK, PCLAF, PCMT1, PCNA, PDIA3, PELI1, PFN1, PIM2, PKIG, PKMYT1, PLEK, PLP2, PNN, PNRC1, PPM1G, PPP1R2, PRDX2, PRDX3, PRELID1, PRF1, PRG4, PRKCH, PRSS21, PSMA3, PSMA6, PSMB8, PSMB9, PSME1, PSME2, PTPRN2, PTTG1, RAB4A, RANBP1, RASA4, RBX1, RFC2, RGS16, RNF19A, RPA3, RPL13, RPL30, RPL36AL, RPL39, RPS25, RPS27L, RPS4Y1, RRM1, RTKN2, RTN3, RTRAF, S100A10, S100A11, S100A4, S100A6, S100A7, S100A8, S100A9, SAMSN1, SCCPDH, SDCBP, SDF2L1, SDHA, SEM1, SEPTIN11, SERPINB9, SESN3, SGK1, SIRPG, SIVA1, SLC2A3, SMC1A, SMC2, SMC3, SNRPB, SNRPD1, SNX20, SOD1, SON, SPINT2, SPNS1, SRSF3, SSRP1, STARD3NL, STMN1, SUSD4, SYNE2, TALDO1, TANK, TAP1, TCF7, TECR, TERF2IP, THY1, TMEM106C, TMEM160, TMEM243, TMSB10, TMX1, TNFRSF1B, TNFSF10, TNFSF8, TNIP3, TOB1, TOX, TPM4, TPR, TRAP1, TUBA1B, TXN, TXNIP, UBAC2, UHRF1, UNG, UQCRFS1, USP1, VIM, VRK1, YEATS4, YY1, ZG16B, ZNF365, ZWINT

Column: 12943_2021_1419_MOESM5_ESM.xls-C4_FB1-Unnamed_0; 12943_2021_1419_MOESM5_ESM.xls-C4_FB1-Gene
Caption: However, DEGs between plaque/tumor vs. patch lesions were generally low in non-malignant cells (Fig. **4**)  Additional file 5: Table S4
Genes (86): ADH1B, ANXA2, APOD, APOE, ARID5B, BGN, C1R, C1S, C3, CADM3, CCL2, CCN1, CCN2, CCN5, CD70, CD74, CEBPB, CERCAM, CFB, COL12A1, COL1A1, COL1A2, COL3A1, COL5A1, CPZ, CRTAP, CST3, CXCL2, CYC1, DCN, DDIT4, DPT, EFEMP1, ELN, FGL2, GPX3, GTF3A, GUK1, HILPDA, HMGN1, HSP90B1, HSPB6, IGFBP4, IGFBP7, ISLR, ITGA11, ITIH5, ITM2B, JUNB, KDELR2, KRT10, LDHA, LEPR, METTL9, MGP, MMP3, MT-ATP8, MTCH1, NFKBIA, NR4A1, PENK, PNRC1, PPIC, PPL, PRELID1, PRG4, PTX3, RARRES2, RGCC, SDCBP, SERPING1, SFRP1, SLPI, SOD2, SPARC, SPRY1, SRPX, SVEP1, TGFBR3, TIMP3, TMEM176A, TNC, TUBA1B, TUBB4B, VASN, XBP1

Column: 12943_2021_1419_MOESM5_ESM.xls-C5_MPh1-Unnamed_0; 12943_2021_1419_MOESM5_ESM.xls-C5_MPh1-Gene
Caption: However, DEGs between plaque/tumor vs. patch lesions were generally low in non-malignant cells (Fig. **4**)  Additional file 5: Table S4
Genes (31): ADAMDEC1, APOC1, APOE, BIRC3, BTG1, CCL13, COL3A1, CST3, CXCL10, DDX3X, DNAJB1, DUSP2, FOSB, GPR183, HLA-DQB2, IER3, IL18, ITM2B, JUN, LYZ, NR1H3, PLA2G2D, PLTP, PPP1R15A, PPP1R15B, PTGDS, S100A9, SOD2, TIMD4, TNFAIP3, VSIG4

Column: 12943_2021_1419_MOESM5_ESM.xls-C6_TC5-Unnamed_0; 12943_2021_1419_MOESM5_ESM.xls-C6_TC5-Gene
Caption: However, DEGs between plaque/tumor vs. patch lesions were generally low in non-malignant cells (Fig. **4**)  Additional file 5: Table S4
Genes (77): AMD1, ANP32B, ANXA11, ARF5, BRD2, BTG1, BTG2, CD69, CD99, CLK1, CREM, CXCR4, DDIT4, DNAJA1, DNAJB1, DNMT1, DUSP1, FTL, GNG5, GTF3A, GUK1, HLA-DRB5, HMGN1, HSP90AA1, HSPA1A, HSPA1B, IER2, IFITM3, IFNG, ITM2A, ITM2B, JMJD6, JUN, JUNB, KRT14, LGALS1, LMNA, LY6E, MCL1, MT-ATP6, MT-ND3, MT-ND4, NDFIP1, NR4A2, PASK, PDCD5, PFN1, PIK3R1, PKM, PNRC1, PPP1R15A, PRKCB, PTGER4, RGS1, RPL38, RPS26, RPS27, RPS29, RPS4Y1, RSRP1, S100A11, S100A4, S100A6, S100A8, SAMSN1, SAT1, SERTAD1, SLC2A3, SLC38A2, STMN1, TAGLN2, TENT5C, TIMP1, TNFAIP3, VIM, VPS37B, ZNF331

Column: 12943_2021_1419_MOESM5_ESM.xls-C7_TC6-Unnamed_0
Caption: However, DEGs between plaque/tumor vs. patch lesions were generally low in non-malignant cells (Fig. **4**)  Additional file 5: Table S4
Genes (345): ACTN4, ADGRE5, ALOX5AP, ANAPC11, ANKRD28, ANXA1, ANXA11, ANXA2, ANXA5, ANXA6, APOBEC3G, APRT, ARHGAP15, ARHGDIA, ARID5B, ARL4A, ARL6IP1, ARPC5L, ATP1B3, ATP5MC3, B2M, BAIAP3, BBLN, BCAP31, BCL11B, BIN2, BIRC3, BNIP3L, BRD2, BTG1, C12orf75, C1orf162, CALM1, CAPG, CAST, CCL5, CCND2, CCR7, CD151, CD247, CD37, CD3G, CD52, CD63, CD70, CD74, CD79A, CD84, CD9, CD99, CDCA7, CDHR3, CDK6, CDKN1B, CHRNA6, CHST12, CIRBP, CITED2, CKLF, CLEC2B, CLIC1, CLU, CNN2, CORO1B, CPNE2, CRIP1, CSTB, CTLA4, CTSL, CTSW, CXCL13, CXCR4, CYBA, DAD1, DDX17, DEK, DHRS7, DNAJA1, DNAJB1, DOK2, DSTN, DUSP1, EDF1, EEF1A1, EEF2, EIF3E, EIF3H, EMB, EPB41, EPHX2, ERH, EVI2B, FABP5, FCMR, FGFBP2, FLNA, FLT3LG, FOS, FSCN1, FTH1, FTL, FUNDC2, FUS, FYB1, G6PD, GCHFR, GGA1, GIMAP4, GIMAP7, GLCCI1, GLIPR2, GNG13, GNG4, GNG5, GPR155, GPR183, GPX4, GSTK1, GUK1, GZMB, H2AX, H4C3, HACD1, HLA-A, HLA-B, HLA-C, HLA-E, HLA-F, HMGN1, HPRT1, HSD17B10, HSP90B1, HSPA1A, HTATSF1, ID2, IDH2, IER2, IFITM2, IFITM3, IKZF1, IKZF2, IL10RA, IL16, IL32, IL9R, ILK, IQGAP1, ISOC2, ITGB1, ITM2A, ITM2B, ITPR1, JAML, JUN, JUNB, KIR2DL1, KIR2DL3, KIR3DL1, KIR3DL2, KLF6, KLHL42, KLRB1, KRT14, KRT7, KRT81, KRT86, KTN1, LAT, LBH, LCP1, LGALS1, LGALS3, LIMD2, LIMS1, LMNA, LRRN3, LSP1, LTB, MAGED2, MAL, MAP4, MAT2B, MBNL2, MCM7, MED15, MGST3, MIF, MIIP, MRPL51, MSN, MT-ND3, MT1E, MYH9, MYL12A, MYL12B, MYL6, NASP, NCR3, NDE1, NDUFB11, NDUFB2, NDUFS5, NDUFS8, NELL2, NFKBIA, NINJ1, NKG7, NME1, NME2, NONO, NR4A2, NUDT4, NUDT5, P4HB, PABPC1, PARP1, PASK, PCMTD1, PDCD5, PDE4B, PDIA3, PDIA6, PELI1, PGAM1, PGK1, PGM2L1, PHPT1, PIM2, PLEK, PLK2, PLP2, PNRC1, POLR2E, PPA1, PPIB, PPM1G, PPP1R2, PRDM1, PRDX4, PRF1, PRG4, PSMA6, PSMA7, PSMB8, PSMB9, PSMD8, PSME2, PTHLH, PTPRCAP, PYCARD, RABAC1, RAN, RBL2, RBM3, RBPJ, REEP5, RGS1, RGS10, RGS16, RNF149, RNF19A, ROMO1, RPL10, RPL13, RPL22, RPL28, RPL30, RPL36AL, RPL38, RPL7, RPL8, RPLP0, RPS15A, RPS19, RPS2, RPS20, RPS27, RPS27L, RPS29, RPS4Y1, RSRP1, RTKN2, S100A10, S100A11, S100A4, S100A6, S100A8, S100A9, SAMSN1, SARAF, SEC61B, SELL, SERTAD1, SF3B5, SFXN1, SH3BGRL3, SHISA5, SIRPG, SLC2A3, SLC38A2, SMC1A, SOD1, SPINT2, SPNS1, SQSTM1, SRI, SSR4, ST7, STAT1, STK17B, STMN1, SUSD4, SYNE2, TALDO1, TAP1, TASL, TCF7, TERF2IP, TESPA1, TIMP1, TMSB10, TNFRSF1B, TNFSF10, TNFSF8, TNIK, TOB1, TPI1, TPM4, TPR, TSPAN2, TSPO, TWF2, TXN, UBC, UBE2I, UBE2L3, UQCRC2, VIM, XCL1, YPEL5, YWHAZ, ZFP36L2, ZG16B, ZNF331, ZNF683

Column: 12943_2021_1419_MOESM5_ESM.xls-C7_TC6-Gene
Caption: However, DEGs between plaque/tumor vs. patch lesions were generally low in non-malignant cells (Fig. **4**)  Additional file 5: Table S4
Genes (346): ACTN4, ADGRE5, ALOX5AP, ANAPC11, ANKRD28, ANXA1, ANXA11, ANXA2, ANXA5, ANXA6, APOBEC3G, APRT, ARHGAP15, ARHGDIA, ARID5B, ARL4A, ARL6IP1, ARPC5L, ATP1B3, ATP5MC3, B2M, BAIAP3, BBLN, BCAP31, BCL11B, BIN2, BIRC3, BNIP3L, BRD2, BTG1, C12orf75, C1orf162, CALM1, CAPG, CAST, CCL5, CCND2, CCR7, CD151, CD247, CD37, CD3G, CD52, CD63, CD70, CD74, CD79A, CD84, CD9, CD99, CDCA7, CDHR3, CDK6, CDKN1B, CHRNA6, CHST12, CIRBP, CITED2, CKLF, CLEC2B, CLIC1, CLU, CNN2, CORO1B, CPNE2, CRIP1, CSTB, CTLA4, CTSL, CTSW, CXCL13, CXCR4, CYBA, DAD1, DDX17, DEK, DHRS7, DNAJA1, DNAJB1, DOK2, DSTN, DUSP1, EDF1, EEF1A1, EEF2, EIF3E, EIF3H, EMB, EPB41, EPHX2, ERH, EVI2B, FABP5, FCMR, FGFBP2, FLNA, FLT3LG, FOS, FSCN1, FTH1, FTL, FUNDC2, FUS, FYB1, G6PD, GCHFR, GGA1, GIMAP4, GIMAP7, GLCCI1, GLIPR2, GNG13, GNG4, GNG5, GPR155, GPR183, GPX4, GSTK1, GUK1, GZMB, H2AX, H4C3, HACD1, HLA-A, HLA-B, HLA-C, HLA-E, HLA-F, HMGN1, HPRT1, HSD17B10, HSP90B1, HSPA1A, HTATSF1, ID2, IDH2, IER2, IFITM2, IFITM3, IKZF1, IKZF2, IL10RA, IL16, IL32, IL9R, ILK, IQGAP1, ISOC2, ITGB1, ITM2A, ITM2B, ITPR1, JAML, JUN, JUNB, KIR2DL1, KIR2DL3, KIR3DL1, KIR3DL2, KLF6, KLHL42, KLRB1, KRT14, KRT7, KRT81, KRT86, KTN1, LAT, LBH, LCP1, LGALS1, LGALS3, LIMD2, LIMS1, LMNA, LRRN3, LSP1, LTB, MAGED2, MAL, MAP4, MAT2B, MBNL2, MCM7, MED15, MGST3, MIF, MIIP, MRPL51, MSN, MT-ND3, MT1E, MYH9, MYL12A, MYL12B, MYL6, NASP, NCR3, NDE1, NDUFB11, NDUFB2, NDUFS5, NDUFS8, NELL2, NFKBIA, NINJ1, NKG7, NME1, NME2, NONO, NR4A2, NUDT4, NUDT5, P4HB, PABPC1, PARP1, PASK, PCMTD1, PDCD5, PDE4B, PDIA3, PDIA6, PELI1, PGAM1, PGK1, PGM2L1, PHPT1, PIM2, PLEK, PLK2, PLP2, PNRC1, POLR2E, PPA1, PPIB, PPM1G, PPP1R2, PRDM1, PRDX4, PRF1, PRG4, PSMA6, PSMA7, PSMB8, PSMB9, PSMD8, PSME2, PTHLH, PTPRCAP, PYCARD, RABAC1, RAN, RBL2, RBM3, RBPJ, REEP5, RGS1, RGS10, RGS16, RNF149, RNF19A, ROMO1, RPL10, RPL13, RPL22, RPL28, RPL30, RPL36AL, RPL38, RPL7, RPL8, RPLP0, RPS15A, RPS19, RPS2, RPS20, RPS27, RPS27L, RPS29, RPS4Y1, RSRP1, RTKN2, S100A10, S100A11, S100A4, S100A6, S100A8, S100A9, SAMSN1, SARAF, SEC61B, SELL, SEPTIN11, SERTAD1, SF3B5, SFXN1, SH3BGRL3, SHISA5, SIRPG, SLC2A3, SLC38A2, SMC1A, SOD1, SPINT2, SPNS1, SQSTM1, SRI, SSR4, ST7, STAT1, STK17B, STMN1, SUSD4, SYNE2, TALDO1, TAP1, TASL, TCF7, TERF2IP, TESPA1, TIMP1, TMSB10, TNFRSF1B, TNFSF10, TNFSF8, TNIK, TOB1, TPI1, TPM4, TPR, TSPAN2, TSPO, TWF2, TXN, UBC, UBE2I, UBE2L3, UQCRC2, VIM, XCL1, YPEL5, YWHAZ, ZFP36L2, ZG16B, ZNF331, ZNF683

Column: 12943_2021_1419_MOESM5_ESM.xls-C8_KC1-Unnamed_0; 12943_2021_1419_MOESM5_ESM.xls-C8_KC1-Gene
Caption: However, DEGs between plaque/tumor vs. patch lesions were generally low in non-malignant cells (Fig. **4**)  Additional file 5: Table S4
Genes (62): ANP32B, APOE, ATP5MC1, CAV2, CCDC85B, CCN1, COL17A1, CST3, CTSL, CYC1, DMKN, DNAJA1, FOSB, GADD45B, GADD45GIP1, GAMT, GUK1, HMGN1, HSPA1A, HSPA1B, HSPH1, ID1, IER2, IFITM1, ITGA6, ITM2B, JUNB, KRT1, KRT10, LDHB, MSN, MT-CO2, MT-ND3, MT1X, MZT2A, MZT2B, NT5C, PABPC1, PFN1, PITHD1, PPM1G, PYGL, RANBP1, RASD1, RPL41, RPS2, RPS4Y1, S100A10, SLC25A39, SLC2A1, SLC7A5, SOSTDC1, SPINK5, SYNGR2, TAP1, TMEM160, TNFAIP3, TPPP3, VIM, XBP1, YWHAZ, ZFP36L2

Column: 12943_2021_1419_MOESM5_ESM.xls-C9_DC1-Unnamed_0; 12943_2021_1419_MOESM5_ESM.xls-C9_DC1-Gene
Caption: However, DEGs between plaque/tumor vs. patch lesions were generally low in non-malignant cells (Fig. **4**)  Additional file 5: Table S4
Genes (129): ACAP2, ANP32B, ANXA11, AREG, ATF3, ATF5, AVPI1, BCL2A1, BHLHE40, BIRC3, BRD2, BTG1, BTG2, C1QA, C1QB, C1QC, CCDC85B, CCNL1, CD1C, CD207, CD55, CD83, CD9, CDKN1A, CDKN1B, CFLAR, CFP, CHMP1B, CLK1, COXFA4L3, CREM, CSRNP1, CST3, CST7, CXCL14, CXCL8, CXCR4, CYC1, CYTIP, DDIT4, DNAJA1, DNAJB1, DUSP1, FCGBP, FOS, FOSB, FPR1, G0S2, GADD45B, GADD45GIP1, GEM, GK, GLA, GPR183, HLA-DQB2, HMGN1, HSP90AA1, HSPA1A, HSPA1B, HSPB1, HSPH1, ICAM1, IER3, IER5, IFI27, IFITM2, IFITM3, IL1B, IL4I1, INSIG1, ITM2B, JUN, JUNB, KDM6B, KLF4, KLF6, KRT1, KRT10, KRT14, KRT5, LGALS7B, MCL1, MNDA, MT-ATP6, MT-ND4, MZT2B, NAAA, NAMPT, NR4A1, NR4A2, NR4A3, PABPC1, PFN1, PIM2, PLAUR, PLSCR1, PNRC1, PPM1G, PPM1N, PPP1R15A, PRELID1, PTPN1, REL, RGS1, RGS2, RSRP1, S100A4, S100A6, S100A7, S100A8, SAT1, SELENOK, SERPINB1, SERPINB9, SERPINF1, SGK1, SLC20A1, SLC27A3, SLC2A3, SRGN, TIMP1, TIPARP, TMEM160, TNFAIP3, TSC22D3, UBC, VSIG4, ZFP36, ZNF331

Column: 12943_2021_1419_MOESM5_ESM.xls-C10_TC7-Unnamed_0; 12943_2021_1419_MOESM5_ESM.xls-C10_TC7-Gene
Caption: However, DEGs between plaque/tumor vs. patch lesions were generally low in non-malignant cells (Fig. **4**)  Additional file 5: Table S4
Genes (109): AKR1C3, ALOX5AP, ANP32B, ARF5, ATP5MC1, ATP5MJ, BTG1, BTG2, CAPZB, CCDC85B, CCR7, CD28, CD52, CD70, CD79A, CDK6, CDKN1B, CDKN2A, CREM, CRIP1, CTLA4, CTSL, CXCR4, CYC1, DNAJA1, DUSP1, DUSP4, ERH, FSCN1, FTL, FYB1, GADD45GIP1, GNG13, GNG4, GNLY, GPR183, GRK2, GSTK1, GZMA, HACD1, HLA-A, HLA-B, HLA-C, HLA-E, HMGN1, ICA1, IGFL2, ISG20, ITGB1, ITM2A, ITM2B, ITM2C, ITPR1, KIR2DL1, KIR2DL3, KRT1, KRT10, KRT14, KRT5, KRT7, KRT81, KRT86, LAGE3, LMNA, MAL, MT1E, MYADM, MZT2A, MZT2B, NDFIP1, NFKBIA, NR4A2, NT5C, OAS1, PASK, PFN1, PITHD1, PKIG, PNRC1, PPM1G, PRDX1, PRDX2, PRELID1, PRG4, PRKCB, PRKCH, PSMB8, RANBP1, RPL36AL, RSRP1, S100A7, S100A8, S100A9, SAT1, SDCBP, SELL, SLC2A3, SLIRP, SPINT2, TAGAP, TNFSF8, TOB1, TPR, TRAP1, UBE2J2, UQCRFS1, YWHAZ, ZFP36, ZNF331

Column: 12943_2021_1419_MOESM5_ESM.xls-C11_TC8-Unnamed_0
Caption: However, DEGs between plaque/tumor vs. patch lesions were generally low in non-malignant cells (Fig. **4**)  Additional file 5: Table S4
Genes (191): ALOX5AP, ANKRD12, ANKRD28, AQP3, AREG, ARID5B, ATP2A1, ATP6AP1, ATP6V0E2, BCAP31, BNIP3L, BTG1, C12orf75, CAPG, CCL3, CCL4, CCR7, CD248, CD27, CD55, CD63, CD7, CD70, CD74, CD8A, CDKN1A, CDKN1B, CDKN2A, CIRBP, CISH, CITED2, CLDND1, CNBP, CNOT6L, CORO1B, COX6B1, COX7B, COXFA4, CRIP1, CTSW, CXCR4, CXCR6, CYTIP, DDX24, DNAJA1, DNAJB1, DOK2, DUSP1, DUSP2, DUSP4, EEF1A1, EEF1B2, EEF2, EIF5, FCER1G, FGFBP1, FGFBP2, FLNA, FSCN1, FTL, FXYD5, FYN, G6PD, GIMAP4, GLIPR1, GLUL, GNG5, GNLY, GPR183, GPX4, GSTP1, GZMA, GZMH, GZMM, H2AB1, H4C3, HCST, HLA-DPA1, HLA-DPB1, HLA-DQA1, HLA-DQB1, HLA-DRA, HLA-DRB1, HNRNPA1, HPRT1, HSPA1A, HSPA1B, HTATSF1, IDH2, IFITM2, IFNG, IL22, IL7R, IL9R, ISG15, ISOC2, ITGAE, ITM2A, ITM2C, JTB, JUN, KLRB1, KLRC1, KRT7, KRT81, KRT86, LAG3, LBH, LGALS1, LIME1, LMNA, MCL1, MGAT4A, MIDN, MSC, MSN, MT-ND1, MT-ND2, MT-ND3, MT2A, MYADM, NAA10, NBAS, NCF4, NDUFA6, NDUFB11, NDUFB2, NET1, NME2, NONO, NOP53, PABPC1, PAG1, PNRC1, PRDX2, PRF1, PTPN22, PTTG1, RBPJ, RGS2, RNF149, RORA, RPL10, RPL22, RPL22L1, RPL28, RPL8, RPS15, RPS2, RPS26, RPS27, RPS29, RSRP1, RTKN2, RUNX3, S100A11, S100A6, SAT1, SDCBP, SELL, SH3BGRL3, SIT1, SLC25A5, SNRPD1, SQSTM1, SRSF7, SSR4, TAGAP, TAGLN2, TANK, TENT5C, TERF2IP, TGIF1, TIMP1, TMEM50A, TMSB4X, TNF, TNFSF10, TOB1, TSC22D3, TSPAN2, TUBB4B, UBC, UQCR10, VIM, XCL1, XCL2, ZFHX3, ZFP36L2, ZNF267, ZNF331

Column: 12943_2021_1419_MOESM5_ESM.xls-C11_TC8-Gene
Caption: However, DEGs between plaque/tumor vs. patch lesions were generally low in non-malignant cells (Fig. **4**)  Additional file 5: Table S4
Genes (192): ALOX5AP, ANKRD12, ANKRD28, AQP3, AREG, ARID5B, ATP2A1, ATP6AP1, ATP6V0E2, BCAP31, BNIP3L, BTG1, C12orf75, CAPG, CCL3, CCL4, CCR7, CD248, CD27, CD55, CD63, CD7, CD70, CD74, CD8A, CDKN1A, CDKN1B, CDKN2A, CIRBP, CISH, CITED2, CLDND1, CNBP, CNOT6L, CORO1B, COX6B1, COX7B, COXFA4, CRIP1, CTSW, CXCR4, CXCR6, CYTIP, DDX24, DNAJA1, DNAJB1, DOK2, DUSP1, DUSP2, DUSP4, EEF1A1, EEF1B2, EEF2, EIF5, FCER1G, FGFBP1, FGFBP2, FLNA, FSCN1, FTL, FXYD5, FYN, G6PD, GIMAP4, GLIPR1, GLUL, GNG5, GNLY, GPR183, GPX4, GSTP1, GZMA, GZMH, GZMM, H2AB1, H4C3, HCST, HLA-DPA1, HLA-DPB1, HLA-DQA1, HLA-DQB1, HLA-DRA, HLA-DRB1, HNRNPA1, HPRT1, HSPA1A, HSPA1B, HTATSF1, IDH2, IFITM2, IFNG, IL22, IL7R, IL9R, ISG15, ISOC2, ITGAE, ITM2A, ITM2C, JTB, JUN, KLRB1, KLRC1, KRT7, KRT81, KRT86, LAG3, LBH, LGALS1, LIME1, LMNA, MCL1, MGAT4A, MIDN, MSC, MSN, MT-ND1, MT-ND2, MT-ND3, MT2A, MYADM, NAA10, NBAS, NCF4, NDUFA6, NDUFB11, NDUFB2, NET1, NME2, NONO, NOP53, PABPC1, PAG1, PNRC1, PRDX2, PRF1, PTPN22, PTTG1, RBPJ, RGS2, RNF149, RORA, RPL10, RPL22, RPL22L1, RPL28, RPL8, RPS15, RPS2, RPS26, RPS27, RPS29, RSRP1, RTKN2, RUNX3, S100A11, S100A6, SAT1, SDCBP, SELL, SEPTIN11, SH3BGRL3, SIT1, SLC25A5, SNRPD1, SQSTM1, SRSF7, SSR4, TAGAP, TAGLN2, TANK, TENT5C, TERF2IP, TGIF1, TIMP1, TMEM50A, TMSB4X, TNF, TNFSF10, TOB1, TSC22D3, TSPAN2, TUBB4B, UBC, UQCR10, VIM, XCL1, XCL2, ZFHX3, ZFP36L2, ZNF267, ZNF331

Column: 12943_2021_1419_MOESM5_ESM.xls-C12_FB2-Unnamed_0; 12943_2021_1419_MOESM5_ESM.xls-C12_FB2-Gene
Caption: However, DEGs between plaque/tumor vs. patch lesions were generally low in non-malignant cells (Fig. **4**)  Additional file 5: Table S4
Genes (111): ACKR1, ACTA2, ADH1B, APCDD1, APOD, APOE, BLVRB, CADM3, CALHM6, CCDC80, CCN1, CD24, CD82, CHI3L2, CHN1, CLU, COL15A1, COL1A1, COL1A2, COL3A1, CPXM1, CST3, CTSB, CTSH, CTSS, CXCL14, CXCL9, CYBA, DEPP1, EFEMP1, EGLN3, FKBP1A, FN1, FXYD6, GADD45B, GPX4, GYPC, HMGN1, HNMT, HSPA1A, HSPA1B, ICAM2, ID3, IER3, IFNGR1, IGF1, IGFBP3, IGFBP5, IL13RA2, IL15RA, IL33, IL3RA, ITM2B, KRT1, KRT10, KRT14, KRT5, LGALS7B, LIFR, LITAF, LY96, MFAP2, MGST1, MT1E, MT1F, MT1G, MUSK, MYH9, MYL9, NME2, NUB1, OSBPL8, PABPC1, POGLUT1, PRELID1, PRELP, PTGES, RABGAP1, RAMP3, RAPH1, RARRES2, RBPMS, RENBP, RSPO3, S100A7, S100A8, S100A9, SERPINB6, SGCA, SLC22A3, SLFN5, SPIB, SRGN, SYNPO2, TAGLN, TES, TIMP1, TMEM150C, TMEM176A, TMEM176B, TMEM256, TMEM37, TNFAIP3, TPM1, TPM2, TUBA1A, UBD, VCAM1, VCL, VIM, ZFP36

Column: 12943_2021_1419_MOESM5_ESM.xls-C13_EC1-Unnamed_0; 12943_2021_1419_MOESM5_ESM.xls-C13_EC1-Gene
Caption: However, DEGs between plaque/tumor vs. patch lesions were generally low in non-malignant cells (Fig. **4**)  Additional file 5: Table S4
Genes (33): ANGPT2, CCDC85B, CCL14, CRIM1, CST3, CTSH, CXCL11, CXCL9, ENPP2, GIMAP8, GUK1, HLA-DQA1, HLA-DRB1, ITM2B, KCTD12, LIFR, MT-ATP8, NFKBIA, NUDT14, NUPR1, PDK4, PFN1, PLA1A, PRELID1, RBP5, RDX, RPS2, SOD2, TFPI, TSPAN7, TXNIP, UBD, VWF

Column: 12943_2021_1419_MOESM5_ESM.xls-C14_DC2-Unnamed_0; 12943_2021_1419_MOESM5_ESM.xls-C14_DC2-Gene
Caption: However, DEGs between plaque/tumor vs. patch lesions were generally low in non-malignant cells (Fig. **4**)  Additional file 5: Table S4
Genes (97): AOAH, APOBEC3A, ATF5, AVPI1, BCL2A1, BHLHE40, BIRC3, BNIP3L, BTG1, C1QA, C1QB, C1QC, C5AR1, CCL13, CD1E, CD300E, CD44, CD48, CD83, CFP, CHD1, CHMP1B, CISH, CKS2, COXFA4L3, CST3, CTSC, CXCL14, CXCL8, CXCR4, CYBB, CYRIA, DDIT4, DNAJA1, DNAJB6, DUSP1, EREG, FCGR1A, FOSB, FPR1, G0S2, GBP2, GK, GLUL, GPR183, HMGN1, IDO1, IER3, IL10RA, IL1B, IL1RN, ISG20, ITM2B, KYNU, MCL1, MMP19, MRC1, MT-ATP6, MT-ND4, MT2A, MXD1, NAMPT, NINJ1, NR4A1, NR4A2, PDE4B, PFKFB3, PFN1, PLAUR, PLEK, PLSCR1, PNRC1, PPA1, PTPN1, REL, RGS2, RILPL2, RSRP1, SAMSN1, SAT1, SERPINB1, SERPINB9, SLAMF7, SLC2A3, SOD2, SRGN, TGIF1, TIMP1, TMEM176A, TNFAIP3, TNFAIP8, TRAF1, VEGFA, VSIG4, ZC3H12A, ZFP36, ZFP36L1

Column: 12943_2021_1419_MOESM5_ESM.xls-C15_FB3-Unnamed_0; 12943_2021_1419_MOESM5_ESM.xls-C15_FB3-Gene
Caption: However, DEGs between plaque/tumor vs. patch lesions were generally low in non-malignant cells (Fig. **4**)  Additional file 5: Table S4
Genes (96): ABI3BP, ADD3, ANPEP, ANTXR1, ANXA1, ANXA5, APOD, BGN, BST2, CAPG, CCL5, CCN1, CCN5, CD82, CDH13, CES1, CFB, COL12A1, COL14A1, COL16A1, COL6A5, COMP, CPZ, CRABP2, CTHRC1, CTSH, CTSK, CTSS, CXCL14, CYP26B1, DDIT4, EMP1, FAM107A, FOS, FTH1, G0S2, GADD45B, GPNMB, GYPC, HMGN1, HSD11B1, HSPA1A, HSPA1B, IFI27, IFI6, IFIT3, IL13RA2, ISG15, ITM2B, JUN, LEPR, LGALS9, LTBP2, MGP, MGST1, MMP14, MMP2, MT1E, MT1F, MT1G, MT1M, MT1X, MT2A, MX1, MYADM, NUPR1, OAS1, PLTP, POSTN, PRELID1, PRELP, PTGES, RARRES2, RHOB, RPS4Y1, S100A10, S100A7, SAMHD1, SERPINF1, SGCA, SHISA5, SLFN5, SOD2, SQSTM1, THBS2, TIMP1, TIMP2, TIMP3, TMEM119, TMEM123, TNFAIP6, TSC22D3, TUBA1A, TUBB4B, VIM, ZFP36

Column: 12943_2021_1419_MOESM5_ESM.xls-C16_BC-Unnamed_0; 12943_2021_1419_MOESM5_ESM.xls-C16_BC-Gene
Caption: However, DEGs between plaque/tumor vs. patch lesions were generally low in non-malignant cells (Fig. **4**)  Additional file 5: Table S4
Genes (90): ATP5F1E, ATP5ME, BANK1, BTG1, CD19, CD22, CD247, CD72, CD79A, CHI3L2, CORO1B, CR2, CRIP1, CYBA, DUSP1, EIF1AY, EPHX2, FTH1, FTL, FYB1, GBP1, GBP4, GBP5, GIMAP4, GIMAP7, GM2A, GPR183, HERPUD1, HLA-A, HLA-C, HLA-DQA2, HLA-DRB5, IER2, IFI44L, IFITM1, IFITM2, IRF1, ISG20, ITGB1, JUN, JUNB, KHDRBS1, LAT, LY6E, MAL, MS4A1, MT-ND3, MTDH, NCF1, NOP53, PASK, PIM2, PLAC8, PNRC1, PSMB9, PSME1, PSME2, RPL28, RPL34, RPL36, RPL37, RPL37A, RPL38, RPL39, RPS15A, RPS19, RPS2, RPS21, RPS26, RPS27, RPS28, RPS29, RPS4X, RPS4Y1, SLAMF1, SPNS1, SQSTM1, SRGN, STAG3, STAT1, STK17A, TAP1, TCL1A, TERF2IP, TOMM7, TOX, TRIM22, TRIR, UBE2L6, YBX1

Column: 12943_2021_1419_MOESM5_ESM.xls-C17_MFB-Unnamed_0; 12943_2021_1419_MOESM5_ESM.xls-C17_MFB-Gene
Caption: However, DEGs between plaque/tumor vs. patch lesions were generally low in non-malignant cells (Fig. **4**)  Additional file 5: Table S4
Genes (18): CYC1, DDIT4, FOSB, GNG12, GPNMB, GPX3, IFITM1, ITM2B, MT-ATP8, NET1, NFKBIA, PRELID1, RASL11A, RERGL, RPL36A, TIMP3, TSC22D1, TXNIP

Column: 12943_2021_1419_MOESM5_ESM.xls-C18_KC2-Unnamed_0; 12943_2021_1419_MOESM5_ESM.xls-C18_KC2-Gene
Caption: However, DEGs between plaque/tumor vs. patch lesions were generally low in non-malignant cells (Fig. **4**)  Additional file 5: Table S4
Genes (99): ALOX12B, ANXA1, APOE, ARL5A, ATP2B4, ATP6V0C, ATP6V1G1, C11orf98, CALML3, CALML5, CAVIN1, CD24, CD47, CHI3L2, CNFN, CRIP1, CSNK2B, CSTA, CYC1, DUSP1, DUSP2, EEF1G, EHF, ENAH, ENDOU, EPHX3, FOSB, FSCN1, GADD45B, GGH, GJB2, GUK1, HIGD1A, HMGCS1, HMGN1, HSPA1A, HSPA1B, ID1, IER2, ITM2B, IVL, JUNB, KLK10, KLK7, KLK8, KRT10, KRT14, KRT2, KRT5, KRTDAP, LAPTM4A, LDHB, LIMA1, LYPD3, MAFB, MSMO1, NAA10, NAPRT, NCCRP1, NDUFA13, PABPC1, PI3, PLA2G2F, PRELID1, PSMA2, RASD1, RPL41, RPS10, RPS17, RPS2, RPS4Y1, S100A10, S100A11, S100A2, S100A6, SAT1, SBSN, SERPINB3, SERPINB4, SLC2A1, SLC38A2, SLURP1, SLURP2, SMIM5, SPINK5, SPRR2A, SPRR2D, SPRR2E, SULT2B1, SYNGR2, TACSTD2, THEM5, TMEM45A, TPPP3, TRIM29, TSC22D3, UQCR11, XBP1, ZFP36L2

Column: 12943_2021_1419_MOESM5_ESM.xls-C19_FB4-Unnamed_0; 12943_2021_1419_MOESM5_ESM.xls-C19_FB4-Gene
Caption: However, DEGs between plaque/tumor vs. patch lesions were generally low in non-malignant cells (Fig. **4**)  Additional file 5: Table S4
Genes (34): ABI3BP, APOD, CCN1, CD74, CXCL1, DCN, DPEP1, EDNRB, EFEMP1, FSTL1, GPC3, HLA-DRB1, ITM2B, LAMB1, LGMN, LOX, LSP1, MME, MRPS6, NFKBIA, PRSS23, RARRES2, RPL41, RPS4Y1, SGCE, SLC5A3, SLPI, SRPX, STOM, TGFBR3, TIMP1, TUBA1A, TUBA1B, TUBA1C

Column: 12943_2021_1419_MOESM5_ESM.xls-C21_FB5-Unnamed_0; 12943_2021_1419_MOESM5_ESM.xls-C21_FB5-Gene
Caption: However, DEGs between plaque/tumor vs. patch lesions were generally low in non-malignant cells (Fig. **4**)  Additional file 5: Table S4
Genes (11): APOD, CCL19, CCN1, CXCL9, HLA-A, HMGN1, ITGBL1, ITM2B, LEPR, PRELID1, SRPX

Column: 12943_2021_1419_MOESM5_ESM.xls-C22_DC3-Unnamed_0; 12943_2021_1419_MOESM5_ESM.xls-C22_DC3-Gene
Caption: However, DEGs between plaque/tumor vs. patch lesions were generally low in non-malignant cells (Fig. **4**)  Additional file 5: Table S4
Genes (39): CCL22, CD200, CD83, COXFA4L3, CST3, DNAJA1, DNAJB1, DNAJB6, DUSP5, FTL, G0S2, GBP1, GPR183, HLA-DQB1, HLA-DRA, HLA-DRB1, HSPA1A, HSPA1B, HSPB1, IFITM3, IL1RN, ITM2B, KDM6B, KIF2A, NAMPT, NINJ1, NR4A1, NR4A2, NR4A3, PLAAT3, PLAUR, PNRC1, PPP1R15A, PTPN1, RGS1, SLC7A11, SOD2, SPIB, ZFP36

Column: 12943_2021_1419_MOESM5_ESM.xls-C23_LEC-Unnamed_0; 12943_2021_1419_MOESM5_ESM.xls-C23_LEC-Gene
Caption: However, DEGs between plaque/tumor vs. patch lesions were generally low in non-malignant cells (Fig. **4**)  Additional file 5: Table S4
Genes (8): CCL21, FABP4, GPM6A, IFIT1, MAT2A, ROBO4, THBS1, VWF

Column: 12943_2021_1419_MOESM5_ESM.xls-C24_TC9-Unnamed_0; 12943_2021_1419_MOESM5_ESM.xls-C24_TC9-Gene
Caption: However, DEGs between plaque/tumor vs. patch lesions were generally low in non-malignant cells (Fig. **4**)  Additional file 5: Table S4
Genes (17): ANXA1, BTG1, CCR7, CTSW, CUEDC2, CXCL13, EEF1A1, HLA-A, HLA-B, HLA-C, KIR2DL3, LGALS1, PLP2, RPL13, RPS4Y1, STOM, VIM

Column: 12943_2021_1419_MOESM5_ESM.xls-C26_pDC-Unnamed_0; 12943_2021_1419_MOESM5_ESM.xls-C26_pDC-Gene
Caption: However, DEGs between plaque/tumor vs. patch lesions were generally low in non-malignant cells (Fig. **4**)  Additional file 5: Table S4
Genes (14): CDKN1A, CXCR4, GPR183, HLA-DQA1, HLA-DRA, HSP90AB1, LDLRAD4, PHACTR1, RGS2, RPS21, RPS26, RPS29, S100A8, TAPBPL

Column: 12943_2021_1419_MOESM21_ESM.xlsx-Helper_T_cells_NONLES_vs_HC-Unnamed_0
Caption: and a substantial reduction in overall T-cell counts, we were surprised to still find **20**  Additional file 21: Table S20
Genes (56): ANXA1, ATP1A1, ATP5F1D, CCDC85B, CD4, CLTB, CMTM3, COTL1, CTLA4, CYBA, DUSP2, FTH1, GLIPR1, HSPA8, ITM2B, JAK1, MARCKSL1, MT-ATP8, MT-ND1, MT-ND2, MT-ND3, MT-ND4, NIN, NR4A2, ODC1, PRNP, PTGER4, RGCC, RPL23A, RPL27, RPL27A, RPL31, RPL34, RPL35, RPL35A, RPL36, RPL37, RPL37A, RPL38, RPL41, RPLP2, RPS2, RPS20, RPS21, RPS26, RPS27, RPS28, RPS29, RPS4Y1, SLC2A3, SRSF2, THEMIS, TLE5, TNF, TOMM7, ZFP36L2
